Paper: PMC10165826
Source: Rummagene, which extracts columns of genes from supplementary tables. Genes are given as human symbols even where the study used another organism, and not in the table's order.

Column: 40478_2023_1550_MOESM2_ESM.docx-0-Gene
Caption: with TSPO-mediated apoptotic resistance, we conducted next-generation RNA sequencing (RNA-Seq) of TSPO-proficient/deficient BTIC13 and BTIC1**2**  Additional file 2: Supplementary Table 1. TSPO-regulated DEGs with reported role in apoptosis / cell survival
Genes (85): ABCC6 ABCC9 ACKR3 ACTN2 ADCYAP1R1 AGAP2 AKR1C3 ANGPT1 ANGPTL4 APOBEC3G AR ARHGAP9 ARHGEF26 ARHGEF5 B3GALT2 BDKRB2 BMP5 BMP7 CCN4 CD274 CDH5 CEMIP COL2A1 CRLF1 CRYAA CX3CL1 CXXC4 DAPK2 DMBX1 DOCK8 EDIL3 EEF1A2 EN1 ERBB3 EYA1 FGFR2 FLT4 FOSL1 GAS6 GDNF GRM4 HGF HSPB6 IGFBPL1 IL11 IL1B IL2RB IL31RA IL7R INHBB INSYN2B ITGA5 KCNQ2 KDR MPZ MYOCD NDST4 NGF NTRK1 NTRK2 NTRK3 PCDHGC5 PDX1 PI3 PLAUR PLK2 PRKCQ PTGS2 SERPINB9 SH3RF2 SLC25A27 SLPI SNCG SPHK1 ST8SIA5 SYK TNFAIP3 TNFSF13 TPD52L1 TRAF1 UNC5B VTCN1 WNT7B ZNF268 ZNF385A
